Paper: PMC7032882
Source: Rummagene, which extracts columns of genes from supplementary tables. Genes are given as human symbols even where the study used another organism, and not in the table's order.

Column: cn9b00395.nxml--antigen
Caption: 1 h at room temperature, the membrane was incubated with the respective primary antibody (**Table 2**)  Primary Antibodies Used in Western BlotTHMAO-AMAO-BCOMTD1RD2RD5Rβ-actin
Genes (6): COMT DRD1 DRD2 MAOA MAOB TH
